Paper: PMC9513835
Source: Rummagene, which extracts columns of genes from supplementary tables. Genes are given as human symbols even where the study used another organism, and not in the table's order.

Column: 9827986.f1.docx-5-Abbreviation
Caption: Figure S1: egg type evolution and schematic diagram of the historical distribution and dispersal of the endemic East Asian clade of Cyprinidae under the development of the Yangtze River system in response to uplift of the Qinghai-Tibetan Plateau. Figure S2: diversification dynamics and macroevolutionary patterns of endemic East Asian cyprinids. Figure S3: the differences between semibuoyant eggs and adhesive eggs at unfertilized and 0, 0.5, and 1 h post fertilization in the change of perivitelline space volume. Figure S4: the different MD changes between semibuoyant and adhesive eggs in different osmotic concentrations of 1 (deionized water), 10 (aquaculture water), 290 (phosphate buffer saline), and 930 mosmol/kg (seawater). Figure S5: the different Ca2+, Mg2+, K+, and Na+ contents between adhesive and semibuoyant eggs at unfertilized and 0, 0.5, and 1 h postfertilization. Figure S6: transcriptomic analysis. Figure S7: annotation results of transcriptomic analysis. Figure S8: the synthetic pathway of the immediate precursors of GAG. Figure S9: quality control validation of mass spectrometry data in egg proteomics. Figure S10: quality control validation of mass spectrometry data in egg envelope proteomics. Figure S11: the water, protein, T-FAA contents, and total contents of Na+, K+, Ca2+, and Mg2+ of zebrafish eggs at unfertilized and 0, 0.5, and 1 h postfertilization. Table S1: the osmolality of ion and T-FAA in adhesive and semibuoyant eggs at unfertilized and 0, 0.5, and 1 h postfertilization. Table S2: differentially expressed proteins involved in the pathways of yolk protein degradation and Ca2+ and Mg2+ active transport, the molecular structure of the egg envelope permeability transition pore, and the crosslinks of microfilament-associated proteins and adhesive-related proteins in two spawning habits of C. alburnus eggs at unfertilized and 0, 0.5, and 1 h postfertilization. Table S3: differentially expressed proteins involved in catalysing the early steps in GAG biosynthesis in the ovary in two spawning habits of C. alburnus. Table S4: differentially expressed proteins involved in the crosslinks of microfilament-associated proteins and adhesive-related proteins in two spawning habits of the egg envelope of C. alburnus. Table S5: summary of sequencing of C. alburnus transcriptome. Table S6: transcript levels for enzymes involved in biosynthesis of heparan sulphate and chondroitin/dermatan sulphates in the ovary in two spawning habits of C. alburnus  Click here for additional data file
Genes (12): CSGALNACT1, B3GALT6, CHSY1, EXTL3, EXT2, HS3ST1, DSE, B4GALT7, EXT1, CSGALNACT2, CHPF, UST
